Paper: PMC4557028
Source: Rummagene, which extracts columns of genes from supplementary tables. Genes are given as human symbols even where the study used another organism, and not in the table's order.

Column: marinedrugs-13-05402-s001.docx-0-Gene_symbol
Caption: The quantitative expression of a panel of 96 genes (list of genes provided in **supplementary Table S1**)  Click here for additional data file
Genes (43): IL17A, CLEC7A, CXCL8, IL1B, IL12B, LTA, CCL20, CCL17, CCR5, CCR1, IL6, AKT1, IL1R1, CRP, IL1RN, GAPDH, CCL25, IL4, IL6ST, CCR4, IL6R, IL2RA, IFNG, CD40, CCL16, IL10, CCR8, JAK2, GUSB, CREB1, INSR, CD83, IL2, CCR6, IKBKB, ACTB, CYSLTR1, C3, ICAM1, CCL15, HPRT1, HRH3, CD14

Column: marinedrugs-13-05402-s001.docx-1-LTB4R2
Caption: The quantitative expression of a panel of 96 genes (list of genes provided in **supplementary Table S1**)  Click here for additional data file
Genes (46): TLR8, TLR6, TNF, TLR1, PTGER1, SOX9, PTGER2, TLR7, MYD88, SOCS1, MMP9, TRAF2, MALT1, MAPK8, TIRAP, MMP1, SELE, MMP13, NFKB1, TGFB1, PLA2G2D, NFKB2, SOCS3, STAT3, LTC4S, MTHFR, PPARG, TNFRSF10B, REL, PTGS2, NR4A2, TNFRSF1A, TP53, NR2C2, MAP3K1, TLR4, TRAF1, TNFSF18, RIPK1, TLR2, RELA, NR3C1, TLR3, MAPK1, NR4A1, NOS2

Column: marinedrugs-13-05402.nxml--Gene_Symbol
Caption: genes were differentially expressed following exposure to the algal lipid extracts as shown in **Table 3**  Effect of algal lipid extracts treatment followed by lipopolysaccharide (LPS) exposure on the differential expression of a panel of inflammatory genes in THP-1 macrophagesTLR8TLR1TRAF5MAP3K1PTGER1NOS2CCR1TLR2TNFSF18TRAF6STAT3CCR5TLR4IL6RIL23CCL17
Genes (15): CCL17, TLR1, TNFSF18, TLR2, STAT3, TRAF5, NOS2, TLR8, TLR4, PTGER1, TRAF6, MAP3K1, CCR5, IL6R, CCR1
